Gene lists read by software from the paper's tables and supplementary files (Rummagene). Names were converted to human gene symbols, whatever the organism studied; row order is not kept.

Genes (39): MUC1, TFRC, CD44, CD68, EGFR, BCL2, CCR4, MMP9, CD274, CD38, NCAM1, VEGFC, B3GAT1, GFAP, SMN1, CD4, MMP12, IFNA5, CD163, PTPRC, CD34, CDX2, LAG3, CAMK4, CD2, CR2, CD27, PECAM1, CD8A, VSIR, FOXP3, TNFRSF8, FUT4, CD7, ICOS, SDC1, CD5, IDO1, GATA3
Column: 41467_2022_28470_MOESM5_ESM.xlsx-Supplemenatry_Table_2-Unnamed_1
Caption: levels of secreted and cell-associated immunoglobulin A (IgA), the major immunoglobulin isotype in intestinal mucosa**2**  Supplementary Data 2

Genes (6): CLN3, CLN5, CLN6, DNAJC5, PPT1, TPP1
Column: 41467_2022_28470_MOESM7_ESM.xlsx-Figure_2c-Sample; 41467_2022_28470_MOESM7_ESM.xlsx-Figure_2f-Sample; 41467_2022_28470_MOESM7_ESM.xlsx-Figure_2g-Sample; 41467_2022_28470_MOESM7_ESM.xlsx-Figure_S2c-Sample; 41467_2022_28470_MOESM7_ESM.xlsx-Figure_S2e-Sample; and 1 more

Paper: PMC8828885
